Gene lists read by software from the paper's tables and supplementary files (Rummagene). Names were converted to human gene symbols, whatever the organism studied; row order is not kept.

Genes (6): CNR1, GFAP, GPR55, TFF2, TRPA1, TRPV1
Column: molecules-29-04613.nxml-Table_1-Primary_Antibody

Paper: PMC11478043
